Paper: PMC13804591
Source: Rummagene, which extracts columns of genes from supplementary tables. Genes are given as human symbols even where the study used another organism, and not in the table's order.

Column: v1.xml-Table_1-Compd
Genes (8): C12orf57, C2, C3, C4A, C5, C6, C7, C9
